Source: Rummagene, which extracts columns of genes from supplementary tables. Genes are given as human symbols even where the study used another organism, and not in the table's order.

Genes (84): FN1 MMP15 SELE MMP13 COL15A1 CLEC3B ITGA2 CCN2 MMP11 SELP VCAN SGCE MMP12 ITGB5 COL6A1 ANOS1 CNTN1 COL1A1 MMP9 ITGB1 CD44 NCAM1 CDH1 TIMP1 ITGA5 COL6A2 COL5A1 MMP7 SELL ICAM1 TIMP3 COL16A1 TNC ADAMTS8 MMP14 CTNNA1 ADAMTS1 COL8A1 MMP16 ITGB3 MMP8 PECAM1 MMP3 THBS3 ITGA4 VTN LAMA2 ADAMTS13 ITGA7 THBS1 ITGA6 COL4A2 ITGAM LAMA1 LAMB3 ITGA1 TGFBI CTNND1 COL12A1 ITGAV ITGB2 LAMA3 ITGA8 VCAM1 MMP10 HAS1 CTNNB1 MMP2 MMP1 COL14A1 SPP1 LAMC1 LAMB1 COL7A1 SPARC CTNND2 ECM1 COL11A1 ITGA3 THBS2 ITGB4 TIMP2 ITGAL SPG7
Column: 1476-4598-9-280-S2.XLSX-Sheet1-Unnamed_3
Caption: metastasis associated gene expression, we examined BRG1 induced changes in gene expression using quantitative RT**2**  Additional File 2Extracellular Matrix and Adhesion molecule RT2 Profiler PCR Array. The expression of 84 extracellular and adhesion molecule related genes was profiled in control SK-MEL5 (empty vector) and BRG1 reconstituted SK-MEL5 cells using a focused qPCR array. For each primer set, the fold change in SK-MEL5+BRG1 cells was determined relative to values obtained in control SK-MEL5 cells +empty vector. Statistical significance was calculated using the student's t test (* indicates p < 0.05, **indicates p < 0.01). All other values were found to be not significantly different. Expression of genes that were activated by BRG1 greater than 2 fold are highlighted in red. Expression of genes that were down-regulated by BRG1 at least 2 fold are highlighted in green. N.D. represents genes that were not detected by the qRT-PCR assay or that had CT values > 34  Click here for file

Paper: PMC3098014
